Paper: PMC10363238
Gene lists read by software from the paper's tables and supplementary files (Rummagene). Names were converted to human gene symbols, whatever the organism studied; row order is not kept.

Column: v319.xml-Table_1-Transcription_Factor
Genes (8): CEBPA CTCF EHF JUN KLF4 KLF5 KLF6 KLF7
